Paper: PMC3174258
Gene lists read by software from the paper's tables and supplementary files (Rummagene). Names were converted to human gene symbols, whatever the organism studied; row order is not kept.

Column: ppat.1002262.s004.xls-Sheet1-Gene
Caption: sequences of the primers used for qRT-PCR can be found in Table S1 and **S2**  List of rabbit primers used in qRT-PCR experiments. The DNA sequences of listed rabbit genes were obtained from GenBank (http://www.ncbi.nlm.nih.gov/genbank/) using the gene names to search for the sequence.(XLS)  Click here for additional data file
Genes (13): FAS GAPDH IL15 TNF CCL4 TLR2 IL6 MIF PDE4A CSF2 CXCR3 IL10 LAMP2
